Paper: PMC6440140
Gene lists read by software from the paper's tables and supplementary files (Rummagene). Names were converted to human gene symbols, whatever the organism studied; row order is not kept.

Column: 13287_2019_Article_1205.nxml--Gene_symbol
Caption: reversal REOs between the ESCs and the adult cardiac tissue, were showed in Table **3**  The top five DEGs participating in the largest numbers of gene pairs with reversal REOs in ESCs compared with the mature adult CMsCASQ2CKMCD36CMYA5DCN
Genes (5): CASQ2 CD36 CKM CMYA5 DCN
